Paper: PMC2921490
Source: Rummagene, which extracts columns of genes from supplementary tables. Genes are given as human symbols even where the study used another organism, and not in the table's order.

Column: 18_2010_Article_383.nxml--Symbol
Caption: share common functions in inflammation and cancer process are coded by AU-rich mRNAs (Table **2**)  Non-exhaustive list of ARE-genes with evidence of involvement in both inflammation and cancerBCL2CFOSCCND1CXCL-1ET2EGFEREGEGFRFGF2CCL2CCL3CSF2ELAVL1F3SLC2A1HIFAIL-1βIL-6IL8LTAMMP13NOSPDGFBPFKB3PLAUPLAURPTGS2PTHLHSCL2A1SERPINESELETNFVCAMVEGF
Genes (25): LTA, PLAUR, CCL2, CCL3, CSF2, PTGS2, ELAVL1, BCL2, TNF, FGF2, IL6, PDGFB, EGF, SLC2A1, F3, CXCL8, PTHLH, MMP13, EGFR, VEGFA, EREG, SELE, EDN2, PLAU, CCND1
